Source: Rummagene, which extracts columns of genes from supplementary tables. Genes are given as human symbols even where the study used another organism, and not in the table's order.

Genes (13): CD44 CMA1 GAPDH HAS1 HAS2 HAS3 HMMR HYAL1 HYAL2 LYVE1 TNFAIP6 TPSB2 VCAN
Column: fimmu-10-03159.nxml--Gene_ID
Caption: receptor 1 (LYVE-1), versican (VCAN), TSG-6, chymase, tryptase, and glyceraldehyde 3-phosphate dehydrogenase (GAPDH, see **Table 1**)  List of PCR primersCMA1CD44GAPDHHAS1HAS2HAS3HYAL1HYAL2LYVE1RHAMMTPSB2TNFAIP6VCAN

Paper: PMC6997473
